Paper: PMC9539455
Gene lists read by software from the paper's tables and supplementary files (Rummagene). Names were converted to human gene symbols, whatever the organism studied; row order is not kept.

Column: JGP_202213222.nxml--Position
Caption: in the structures of both Shaker and the Kv1.2/2.1 paddle chimera (Fig. 1, B–G; **Table 1**)  The amino acids and their numbers at p1–p7 in Shaker, Kv1.2, and Kv1.2/2.1 paddle chimera channelsp1p2p3p4p5p6p7
Genes (3): EXOSC10, EXOSC2, EXOSC9
